Source: Rummagene, which extracts columns of genes from supplementary tables. Genes are given as human symbols even where the study used another organism, and not in the table's order.

Genes (1066): A2M, ABHD11, ACAA2, ACADS, ACADVL, ACAT1, ACAT2, ACO1, ACO2, ACTA1, ACTA2, ACTB, ACTBL2, ACTC1, ACTG1, ACTN1, ACTN2, ACTR2, ACTR3, ADAMDEC1, ADD1, ADD3, ADH1B, AFG3L2, AGR2, AGR3, AHCY, AHCYL2, AHNAK, AHSG, AIFM1, AK2, AK3, AKAP12, AKR1B1, AKR1B15, AKR1C1, AKR1C3, ALB, ALDH18A1, ALDH1A1, ALDH1B1, ALDH2, ALDH5A1, ALDH9A1, ALDOA, ALDOC, ALOX5AP, AMBP, ANP32A, ANXA1, ANXA11, ANXA2, ANXA3, ANXA4, ANXA5, ANXA6, ANXA7, AOC3, AP1M2, AP2M1, APCS, APOA1, APOA2, APOA4, APOD, APOE, APOH, APRT, ARF1, ARF3, ARF4, ARG1, ARHGAP1, ARHGDIA, ARL6IP5, ARPC1B, ARPC2, ARPC3, ARPC4, ASAH1, ASAP2, ASPN, ASS1, ATAD3A, ATAD3B, ATAD3C, ATIC, ATP12A, ATP1A1, ATP1B1, ATP2A2, ATP5F1A, ATP5F1B, ATP5F1C, ATP5F1D, ATP5F1E, ATP5ME, ATP5MF, ATP5PB, ATP5PO, BCAM, BCAP31, BCAS1, BGN, BLVRA, BLVRB, BSG, BUB3, C1QBP, C1QC, C3, C9, CA1, CA2, CALD1, CALM3, CALML5, CALR, CALU, CAP1, CAPG, CAPN1, CAPN2, CAPN5, CAPNS1, CAPZA1, CAPZA2, CAPZB, CASP14, CASQ2, CAST, CASTOR1, CAT, CAV1, CAVIN1, CAVIN3, CBR1, CBR3, CCAR2, CCDC80, CCL19, CCT2, CCT3, CCT4, CCT5, CCT6A, CCT7, CCT8, CD151, CD163, CD44, CD59, CD9, CD99, CDC37, CDC42, CDH1, CDH17, CDV3, CEACAM5, CEP131, CEP70, CES2, CFH, CFL1, CHCHD2, CHCHD3, CHERP, CISD2, CKAP4, CKB, CKM, CKMT2, CLC, CLCA1, CLEC3B, CLTA, CLTB, CLTC, CLU, CMA1, CMBL, CMPK1, CNDP2, CNN1, CNPY2, CNTNAP4, COL14A1, COL15A1, COL18A1, COL1A1, COL1A2, COL3A1, COL4A1, COL4A2, COL4A3, COL5A1, COL5A2, COL6A1, COL6A2, COL6A3, COPA, COPB2, COPE, COPG1, CORO1A, CORO1B, CORO1C, COTL1, COX4I1, COX4I2, COX5A, COX5B, COX6B1, COX6C, COX7A2, COXFA4, COXFA4L3, CP, CPA3, CPNE1, CPNE2, CPNE3, CPNE4, CPNE5, CPNE7, CPNE8, CPNE9, CPT1A, CPT2, CPVL, CRIP1, CRIP2, CRMP1, CROCC, CRYAB, CRYM, CS, CSNK2A1, CSNK2A3, CSRP1, CST3, CSTA, CSTB, CTBP1, CTBP2, CTNNA1, CTNNB1, CTNND1, CTSB, CTSC, CTSD, CTSG, CTSS, CTSZ, CXCL12, CYB5R3, CYC1, CYCS, CYFIP2, DAD1, DARS1, DBI, DCD, DCN, DCXR, DDOST, DDX17, DDX39A, DDX3X, DDX3Y, DECR1, DEFA3, DENR, DERL1, DES, DGLUCY, DHRS7, DHX15, DHX9, DLAT, DLD, DLST, DMD, DMKN, DNM2, DNM3, DNPEP, DPT, DPYSL2, DSC1, DSC2, DSG1, DSG2, DSP, DSTN, DYNC1H1, ECHS1, ECI1, EDF1, EEF1A1, EEF1G, EEF2, EFHD2, EHD2, EIF2S1, EIF3A, EIF3B, EIF3F, EIF3G, EIF3I, EIF4A1, EIF4A2, EIF4A3, EIF4E, EIF4H, EIF5, ELAVL1, ELN, EMILIN1, EML2, EML4, ENO1, ENO3, EPB41L2, EPCAM, EPHX1, EPPK1, EPS8L3, EPX, ERAP1, ERGIC1, ERP29, ERP44, ESYT1, ETF1, ETFA, ETFB, ETHE1, EZR, F13A1, F2, F9, FABP1, FABP3, FABP5, FAM3D, FARSB, FASN, FAU, FBLL1, FBLN1, FBN1, FBN2, FEN1, FGA, FGB, FGG, FH, FHL1, FHL2, FKBP2, FKBP3, FKBP4, FLG, FLG2, FLNA, FLNB, FLNC, FN1, FTH1, FTL, FUBP1, FUCA1, G3BP1, GAA, GANAB, GAPDH, GCG, GCN1, GDI2, GET3, GFPT1, GLG1, GLIPR2, GLUD1, GMDS, GMFB, GMPPA, GNA13, GNAI1, GNAI2, GNAI3, GNB1, GNB2, GNG12, GOLM1, GOT1, GOT2, GPA33, GPC6, GPD2, GPI, GPNMB, GPX1, GPX2, GREM2, GSN, GSR, GSS, GSTK1, GSTO1, GSTP1, H1-0, H1-10, H1-4, H1-5, H2AC1, H2AC20, H2AC6, H2AX, H2AZ1, H2AZ2, H2BC1, H2BC11, H2BC12, H2BC13, H2BC14, H2BC15, H2BC17, H2BC18, H2BC21, H2BC3, H2BC5, H2BC9, H3-7, HADH, HADHA, HADHB, HARS1, HARS2, HBB, HBD, HBG1, HDGF, HDLBP, HIBADH, HIBCH, HK2, HLA-A, HLA-B, HLA-DRB1, HLA-DRB5, HMGB1, HMGCL, HMGCS2, HMGN1, HMOX1, HNRNPA1, HNRNPA2B1, HNRNPA3, HNRNPAB, HNRNPC, HNRNPD, HNRNPF, HNRNPH3, HNRNPK, HNRNPM, HNRNPU, HNRNPUL1, HP, HP1BP3, HPSE2, HPX, HRG, HRNR, HSD11B2, HSD17B10, HSD17B4, HSP90AA1, HSP90AB1, HSP90B1, HSPA5, HSPA6, HSPA8, HSPA9, HSPB1, HSPB6, HSPD1, HSPE1, HSPG2, IDH1, IDH2, IDH3A, IFI16, IFI30, IGFALS, IGLL5, ILF2, ILF3, ILK, IMMT, INA, INSL5, IQGAP1, ISOC2, ITGB1, ITLN1, JCHAIN, JUP, KCTD12, KHSRP, KIAA0753, KPLCE, KPNB1, KPRP, KRT1, KRT10, KRT13, KRT14, KRT16, KRT17, KRT18, KRT19, KRT2, KRT5, KRT6A, KRT6C, KRT77, KRT78, KRT8, KRT9, LACTB, LAD1, LAMA4, LAMA5, LAMB1, LAMB2, LAMC1, LAMP1, LAMP2, LAP3, LASP1, LBP, LBR, LCP1, LDHB, LEFTY1, LEFTY2, LGALS1, LGALS3, LGALS3BP, LIMA1, LMAN1, LMAN2, LMNA, LMNB1, LMNB2, LMOD1, LRP1, LRPPRC, LTA4H, LTBP4, LUM, LXN, LYPLA2, LYZ, MACROH2A1, MANF, MAOA, MAOB, MAP4, MAP7, MAPK10, MAPK11, MAPK12, MAPK13, MAPK14, MAPK8, MAPK9, MARCKS, MARCKSL1, MAT2A, MATCAP2, MATR3, MB, MDH1, MDH2, ME2, MFAP2, MFAP5, MGP, MISP, MOGS, MPHOSPH9, MPO, MPST, MSL1, MSN, MVP, MYADM, MYBPC3, MYDGF, MYH1, MYH13, MYH14, MYH3, MYH6, MYH7, MYH9, MYL12A, MYL12B, MYL2, MYL3, MYL4, MYL5, MYL6, MYL9, MYLK, MYLK2, MYLK3, MYLK4, MYO15A, MYO1C, MYO1D, MYOF, MZB1, NACA, NAGK, NANS, NARS1, NDRG1, NDUFA10, NDUFA13, NDUFA2, NDUFA8, NDUFA9, NDUFB10, NDUFB4, NDUFB9, NDUFS2, NDUFV1, NDUFV2, NES, NHERF1, NIBAN2, NID1, NID2, NIPSNAP2, NME1, NME2, NNT, NONO, NOP56, NPEPPS, NPM1, NPTN, NUCB1, NUCLEOLIN, NUDT21, NUMA1, OGDH, OGN, OLA1, ORM1, OSMR, OTUB1, P2RY8, P4HB, PABPC1, PABPN1, PACSIN2, PADI2, PAFAH1B2, PAPSS2, PARK7, PASD1, PCBD1, PCBP1, PCBP2, PCNA, PCOLCE, PDCD4, PDCD6, PDCD6IP, PDHA1, PDHB, PDIA3, PDIA4, PDIA6, PDLIM1, PDLIM3, PDLIM7, PEA15, PEBP1, PEPD, PFKL, PFN1, PGAM1, PGD, PGK1, PGLS, PGM1, PGM2, PGM5, PGRMC1, PGRMC2, PHB1, PHB2, PIGR, PKM, PKP2, PLA2G2A, PLEC, PLG, PLIN3, PLVAP, PMPCA, PNMA2, PNP, POF1B, POSTN, POTEE, PPA1, PPIA, PPIB, PPT1, PRDX1, PRDX2, PRDX3, PRDX4, PRDX5, PRDX6, PRELP, PRG2, PRKAR1A, PRKCSH, PRKDC, PSAP, PSMA1, PSMA2, PSMA3, PSMA4, PSMA5, PSMB1, PSMB2, PSMB4, PSMB6, PSMC3, PSMD2, PTBP1, PTGES2, PTMA, PTMS, PURA, PYGB, QARS1, QSOX1, RAB10, RAB11A, RAB11B, RAB13, RAB14, RAB15, RAB1A, RAB1B, RAB27A, RAB2A, RAB2B, RAB33B, RAB39A, RAB5A, RAB5B, RAB5C, RAB6A, RAB6B, RAB7A, RAC1, RAC2, RAC3, RACK1, RAD23B, RALY, RAN, RAP1A, RAP1B, RARS1, RBBP4, RBBP7, RBM14, RBM3, RBM39, RBMX, RHOA, RHOB, RHOC, RNASE3, RNPEP, RPL10, RPL10A, RPL10L, RPL11, RPL12, RPL13, RPL13A, RPL14, RPL15, RPL17, RPL18, RPL18A, RPL19, RPL22, RPL23, RPL23A, RPL24, RPL26, RPL27, RPL27A, RPL28, RPL3, RPL30, RPL31, RPL34, RPL35, RPL35A, RPL36, RPL38, RPL4, RPL5, RPL6, RPL7, RPL8, RPL9, RPLP0, RPLP2, RPN1, RPN2, RPS10, RPS11, RPS12, RPS13, RPS14, RPS15, RPS15A, RPS16, RPS19, RPS2, RPS20, RPS21, RPS24, RPS26, RPS27A, RPS28, RPS3, RPS3A, RPS4X, RPS5, RPS6, RPS7, RPS8, RPSA, RRBP1, RSU1, RTCB, RTN4, S100A1, S100A10, S100A11, S100A14, S100A4, S100A6, S100A8, S100A9, S100P, SAA4, SACM1L, SAMHD1, SAR1B, SARNP, SBSN, SCAMP2, SCARB2, SCP2, SDHA, SDHB, SEC11C, SEC31A, SELENBP1, SELENOF, SEPTIN2, SEPTIN7, SEPTIN9, SERBP1, SERPINA1, SERPINA3, SERPINB1, SERPINB6, SERPINC1, SERPINF1, SET, SETSIP, SF3B2, SF3B4, SFN, SFPQ, SFRP1, SFXN1, SH3BGRL3, SHMT2, SIAE, SLC25A5, SLC2A1, SLC4A1, SMTN, SND1, SNRNP200, SNRPD1, SNRPD2, SNRPD3, SOD3, SORBS1, SORBS2, SPCS3, SPON1, SPP2, SPR, SPTA1, SPTAN1, SPTB, SPTBN1, SQOR, SRI, SRL, SRPX, SRSF1, SRSF2, SRSF3, SRSF6, SRSF7, SSR4, ST6GALNAC1, STARD10, STIP1, STOM, STOML2, STT3A, SUB1, SUCLG1, SUCLG2, SULT1A1, SULT1A2, SULT1A4, SUPT6H, SYNCRIP, SYNGR2, SYNM, SYPL1, TAGLN, TAGLN2, TALDO1, TARS1, TBCA, TES, TF, TFAM, TFF3, TGFB1I1, TGFBI, TGM2, TGM3, THBS1, THRAP3, TIMP3, TINAGL1, TKT, TLN1, TM9SF2, TMED10, TMED2, TMED7, TMED9, TMEM109, TMEM205, TMSB10, TMSB4X, TNC, TNNC1, TNNI3, TNNT2, TNS1, TPD52, TPI1, TPM1, TPM2, TPM3, TPM4, TPP1, TPSAB1, TPT1, TRA2B, TRAP1, TRIM28, TRIM56, TSPAN8, TST, TTC38, TTN, TTR, TUBA1A, TUBA1B, TUBA4A, TUBB2A, TUBB2B, TUBB3, TUBB4B, TUFM, TXN, TXNDC17, TXNDC5, TXNRD1, TYMP, UBA1, UBA52, UBB, UBC, UBE2N, UBE2V1, UBE2V2, UGDH, UGGT1, UGP2, UQCRB, UQCRC1, UQCRC2, UQCRFS1, UQCRH, UQCRQ, USO1, UTS2, VASP, VCAN, VCL, VCP, VDAC1, VDAC2, VIL1, VIM, VPS35, VTN, WARS1, WASF2, WDR1, WNT2B, XPNPEP1, XRCC5, XRCC6, YBX1, YWHAB, YWHAG, YWHAQ, YWHAZ, ZG16, ZNF568, ZNF609, ZNF836
Column: 12014_2024_9500_MOESM3_ESM.xlsx-CRN-H-1_ALK-C-3_FAIMS-Ensembl_Gene_ID

Genes (1135): A2M, ABHD11, ACAA2, ACADS, ACADVL, ACAT1, ACAT2, ACO1, ACO2, ACTA1, ACTA2, ACTB, ACTBL2, ACTC1, ACTG1, ACTN1, ACTN2, ACTN4, ACTR2, ACTR3, ADAMDEC1, ADD1, ADD3, ADH1B, AFG3L2, AGR2, AGR3, AHCY, AHCYL2, AHNAK, AHSG, AIFM1, AK2, AK3, AKAP12, AKR1B1, AKR1B15, AKR1C1, AKR1C3, ALB, ALDH18A1, ALDH1A1, ALDH1B1, ALDH2, ALDH5A1, ALDH9A1, ALDOA, ALDOC, ALOX5AP, ALYREF, AMBP, ANP32A, ANXA1, ANXA11, ANXA2, ANXA3, ANXA4, ANXA5, ANXA6, ANXA7, AOC3, AP1M2, AP2M1, APCS, APOA1, APOA2, APOA4, APOD, APOE, APOH, APRT, ARF1, ARF3, ARF4, ARG1, ARHGAP1, ARHGDIA, ARL6IP5, ARPC1B, ARPC2, ARPC3, ARPC4, ASAH1, ASAP2, ASPN, ASS1, ATAD3A, ATAD3B, ATAD3C, ATIC, ATP12A, ATP1A1, ATP1B1, ATP2A2, ATP5F1A, ATP5F1B, ATP5F1C, ATP5F1D, ATP5F1E, ATP5ME, ATP5MF, ATP5PB, ATP5PO, AZU1, B2M, BCAM, BCAP31, BCAS1, BGN, BLVRA, BLVRB, BSG, BUB3, C1QBP, C1QC, C3, C4A, C9, CA1, CA2, CALD1, CALM3, CALML5, CALR, CALU, CANX, CAP1, CAPG, CAPN1, CAPN2, CAPN5, CAPNS1, CAPZA1, CAPZA2, CAPZB, CASP14, CASQ2, CAST, CASTOR1, CAT, CAV1, CAVIN1, CAVIN3, CBR1, CBR3, CCAR2, CCDC80, CCL19, CCT2, CCT3, CCT4, CCT5, CCT6A, CCT7, CCT8, CD151, CD163, CD44, CD59, CD9, CD99, CDC37, CDC42, CDH1, CDH17, CDV3, CEACAM5, CEP131, CEP70, CES2, CFB, CFH, CFL1, CHCHD2, CHCHD3, CHERP, CHGA, CISD2, CKAP4, CKB, CKM, CKMT2, CLC, CLCA1, CLEC3B, CLIC1, CLTA, CLTB, CLTC, CLU, CMA1, CMBL, CMPK1, CNDP2, CNN1, CNPY2, CNTNAP4, COL14A1, COL15A1, COL18A1, COL1A1, COL1A2, COL3A1, COL4A1, COL4A2, COL4A3, COL5A1, COL5A2, COL6A1, COL6A2, COL6A3, COPA, COPB2, COPE, COPG1, CORO1A, CORO1B, CORO1C, COTL1, COX4I1, COX4I2, COX5A, COX5B, COX6B1, COX6C, COX7A2, COXFA4, COXFA4L3, CP, CPA3, CPNE1, CPNE2, CPNE3, CPNE4, CPNE5, CPNE6, CPNE7, CPNE8, CPNE9, CPT1A, CPT2, CPVL, CRIP1, CRIP2, CRMP1, CROCC, CRYAB, CRYM, CS, CSNK2A1, CSNK2A3, CSRP1, CST3, CSTA, CSTB, CTBP1, CTBP2, CTNNA1, CTNNB1, CTNND1, CTSB, CTSC, CTSD, CTSG, CTSS, CTSZ, CTTN, CXCL12, CYB5R3, CYC1, CYCS, CYFIP1, CYFIP2, DAD1, DARS1, DBI, DCD, DCN, DCXR, DDOST, DDT, DDX17, DDX39A, DDX39B, DDX3X, DDX3Y, DECR1, DEFA3, DENR, DERL1, DES, DGLUCY, DHRS7, DHX15, DHX9, DLAT, DLD, DLST, DMD, DMKN, DNM2, DNM3, DNPEP, DPT, DPYSL2, DSC1, DSC2, DSG1, DSG2, DSP, DSTN, DYNC1H1, ECH1, ECHS1, ECI1, EDF1, EEF1A1, EEF1B2, EEF1D, EEF1G, EEF2, EFHD2, EHD2, EIF2S1, EIF3A, EIF3B, EIF3F, EIF3G, EIF3I, EIF4A1, EIF4A2, EIF4A3, EIF4E, EIF4H, EIF5, EIF5A, ELANE, ELAVL1, ELN, EMILIN1, EML2, EML4, ENO1, ENO3, EPB41L2, EPCAM, EPHX1, EPPK1, EPS8L3, EPX, ERAP1, ERGIC1, ERP29, ERP44, ESYT1, ETF1, ETFA, ETFB, ETHE1, EZR, F13A1, F2, F9, FABP1, FABP3, FABP5, FAM3D, FARSB, FASN, FAU, FBL, FBLL1, FBLN1, FBN1, FBN2, FCGBP, FEN1, FGA, FGB, FGG, FH, FHL1, FHL2, FKBP2, FKBP3, FKBP4, FLG, FLG2, FLNA, FLNB, FLNC, FN1, FTH1, FTL, FUBP1, FUCA1, G3BP1, GAA, GANAB, GAPDH, GCG, GCN1, GDI2, GET3, GFPT1, GFUS, GLG1, GLIPR2, GLUD1, GMDS, GMFB, GMPPA, GNA13, GNAI1, GNAI2, GNAI3, GNB1, GNB2, GNG12, GOLM1, GOT1, GOT2, GPA33, GPC6, GPD2, GPI, GPNMB, GPX1, GPX2, GREM1, GREM2, GSN, GSR, GSS, GSTK1, GSTO1, GSTP1, H1-0, H1-10, H1-4, H1-5, H2AC1, H2AC20, H2AC25, H2AC6, H2AX, H2AZ1, H2AZ2, H2BC1, H2BC11, H2BC12, H2BC13, H2BC14, H2BC15, H2BC17, H2BC18, H2BC21, H2BC3, H2BC5, H2BC9, H3-4, H3-7, HADH, HADHA, HADHB, HARS1, HARS2, HBB, HBD, HBG1, HDGF, HDLBP, HIBADH, HIBCH, HK2, HLA-A, HLA-B, HLA-DRA, HLA-DRB1, HLA-DRB5, HMGB1, HMGCL, HMGCS2, HMGN1, HMOX1, HNRNPA1, HNRNPA2B1, HNRNPA3, HNRNPAB, HNRNPC, HNRNPD, HNRNPF, HNRNPH1, HNRNPH3, HNRNPK, HNRNPL, HNRNPM, HNRNPR, HNRNPU, HNRNPUL1, HP, HP1BP3, HPSE2, HPX, HRG, HRNR, HSD11B2, HSD17B10, HSD17B4, HSP90AA1, HSP90AB1, HSP90B1, HSPA1B, HSPA5, HSPA6, HSPA8, HSPA9, HSPB1, HSPB6, HSPD1, HSPE1, HSPG2, HYOU1, IDH1, IDH2, IDH3A, IFI16, IFI30, IGFALS, IGLL5, ILF2, ILF3, ILK, IMMT, INA, INSL5, IQGAP1, ISOC2, ITGB1, ITIH5, ITLN1, JCHAIN, JUP, KCTD12, KHSRP, KIAA0753, KPLCE, KPNB1, KPRP, KRT1, KRT10, KRT13, KRT14, KRT16, KRT17, KRT18, KRT19, KRT2, KRT20, KRT5, KRT6A, KRT6C, KRT77, KRT78, KRT8, KRT9, LACTB, LAD1, LAMA4, LAMA5, LAMB1, LAMB2, LAMC1, LAMP1, LAMP2, LAP3, LASP1, LBP, LBR, LCP1, LDHA, LDHB, LEFTY1, LEFTY2, LGALS1, LGALS3, LGALS3BP, LGALS4, LIMA1, LMAN1, LMAN2, LMNA, LMNB1, LMNB2, LMOD1, LOC102723407, LRP1, LRPPRC, LTA4H, LTBP4, LUM, LXN, LYPLA2, LYZ, MACROH2A1, MANF, MAOA, MAOB, MAP4, MAP7, MAPK10, MAPK11, MAPK12, MAPK13, MAPK14, MAPK8, MAPK9, MARCKS, MARCKSL1, MAT2A, MATCAP2, MATR3, MB, MDH1, MDH2, ME2, MFAP2, MFAP5, MGP, MIF, MISP, MOGS, MPHOSPH9, MPO, MPST, MSL1, MSN, MT-CO2, MTCH2, MUC2, MVP, MYADM, MYBPC3, MYDGF, MYH1, MYH11, MYH13, MYH14, MYH3, MYH6, MYH7, MYH9, MYL12A, MYL12B, MYL2, MYL3, MYL4, MYL5, MYL6, MYL9, MYLK, MYLK2, MYLK3, MYLK4, MYO15A, MYO1C, MYO1D, MYOF, MZB1, NACA, NAGK, NANS, NAP1L4, NAPRT, NARS1, NDRG1, NDUFA10, NDUFA13, NDUFA2, NDUFA8, NDUFA9, NDUFB10, NDUFB4, NDUFB9, NDUFS1, NDUFS2, NDUFS3, NDUFV1, NDUFV2, NEDD8, NES, NHERF1, NIBAN2, NID1, NID2, NIPSNAP2, NME1, NME2, NNT, NONO, NOP56, NPEPPS, NPM1, NPTN, NUCB1, NUCLEOLIN, NUDT21, NUMA1, OGDH, OGN, OLA1, ORM1, OSMR, OTUB1, P2RY8, P4HB, PABPC1, PABPN1, PACSIN2, PADI2, PAFAH1B2, PAPSS2, PARK7, PASD1, PCBD1, PCBP1, PCBP2, PCK2, PCNA, PCOLCE, PDCD4, PDCD6, PDCD6IP, PDHA1, PDHB, PDIA3, PDIA4, PDIA6, PDLIM1, PDLIM3, PDLIM7, PDXDC1, PEA15, PEBP1, PEPD, PFKL, PFN1, PGAM1, PGD, PGK1, PGLS, PGM1, PGM2, PGM5, PGRMC1, PGRMC2, PHB1, PHB2, PIGR, PKM, PKP2, PLA2G2A, PLEC, PLG, PLIN3, PLVAP, PMPCA, PNMA2, PNP, POF1B, POSTN, POTEE, PPA1, PPIA, PPIB, PPT1, PRDX1, PRDX2, PRDX3, PRDX4, PRDX5, PRDX6, PRELP, PRG2, PRKAR1A, PRKCSH, PRKDC, PRNP, PRSS1, PSAP, PSMA1, PSMA2, PSMA3, PSMA4, PSMA5, PSMB1, PSMB2, PSMB4, PSMB6, PSMB8, PSMB9, PSMC3, PSMD2, PSME1, PSME2, PTBP1, PTGES2, PTMA, PTMS, PTPRC, PURA, PYGB, QARS1, QSOX1, RAB10, RAB11A, RAB11B, RAB13, RAB14, RAB15, RAB1A, RAB1B, RAB27A, RAB2A, RAB2B, RAB33B, RAB39A, RAB5A, RAB5B, RAB5C, RAB6A, RAB6B, RAB7A, RAC1, RAC2, RAC3, RACK1, RAD23B, RALY, RAN, RAP1A, RAP1B, RARS1, RBBP4, RBBP7, RBM14, RBM3, RBM39, RBMX, RHOA, RHOB, RHOC, RNASE3, RNH1, RNPEP, RPL10, RPL10A, RPL10L, RPL11, RPL12, RPL13, RPL13A, RPL14, RPL15, RPL17, RPL18, RPL18A, RPL19, RPL22, RPL23, RPL23A, RPL24, RPL26, RPL27, RPL27A, RPL28, RPL3, RPL30, RPL31, RPL34, RPL35, RPL35A, RPL36, RPL38, RPL4, RPL5, RPL6, RPL7, RPL7A, RPL8, RPLP0, RPLP2, RPN1, RPN2, RPS10, RPS11, RPS12, RPS13, RPS14, RPS15, RPS15A, RPS16, RPS17, RPS18, RPS19, RPS2, RPS20, RPS21, RPS24, RPS25, RPS26, RPS27A, RPS28, RPS3, RPS3A, RPS4X, RPS5, RPS6, RPS7, RPS8, RPS9, RPSA, RRBP1, RSU1, RTCB, RTN4, S100A1, S100A10, S100A11, S100A14, S100A4, S100A6, S100A8, S100A9, S100P, SAA4, SACM1L, SAMHD1, SAR1B, SARNP, SARS2, SBSN, SCAMP2, SCARB2, SCP2, SDHA, SDHB, SEC11C, SEC31A, SELENBP1, SELENOF, SEPTIN2, SEPTIN7, SEPTIN9, SERBP1, SERPINA1, SERPINA3, SERPINB1, SERPINB6, SERPINC1, SERPINF1, SET, SETSIP, SF3B2, SF3B4, SFN, SFPQ, SFRP1, SFXN1, SH3BGRL3, SHMT2, SIAE, SLC25A24, SLC25A5, SLC2A1, SLC4A1, SMTN, SND1, SNRNP200, SNRPD1, SNRPD2, SNRPD3, SOD2, SOD3, SORBS1, SORBS2, SPCS3, SPON1, SPP2, SPR, SPTA1, SPTAN1, SPTB, SPTBN1, SQOR, SRI, SRL, SRPX, SRSF1, SRSF2, SRSF3, SRSF6, SRSF7, SSBP1, SSR4, ST6GALNAC1, STARD10, STIP1, STOM, STOML2, STT3A, SUB1, SUCLG1, SUCLG2, SULT1A1, SULT1A2, SULT1A4, SUPT6H, SYNCRIP, SYNGR2, SYNM, SYPL1, TAF15, TAGLN, TAGLN2, TALDO1, TARS1, TBCA, TES, TF, TFAM, TFF3, TGFB1I1, TGFBI, TGM2, TGM3, THBS1, THRAP3, TIMP3, TINAGL1, TJP1, TKT, TLN1, TM9SF2, TMED10, TMED2, TMED7, TMED9, TMEM109, TMEM205, TMSB10, TMSB4X, TNC, TNNC1, TNNI3, TNNT2, TNS1, TPD52, TPI1, TPM1, TPM2, TPM3, TPM4, TPP1, TPSAB1, TPT1, TRA2B, TRAP1, TRIM28, TRIM56, TSPAN8, TST, TTC38, TTN, TTR, TUBA1A, TUBA1B, TUBA4A, TUBB, TUBB2A, TUBB2B, TUBB3, TUBB4B, TUFM, TXN, TXNDC17, TXNDC5, TXNRD1, TYMP, UBA1, UBA52, UBB, UBC, UBE2N, UBE2V1, UBE2V2, UGDH, UGGT1, UGP2, UQCRB, UQCRC1, UQCRC2, UQCRFS1, UQCRH, UQCRQ, USO1, UTS2, VASP, VCAN, VCL, VCP, VDAC1, VDAC2, VIL1, VIM, VPS35, VTN, WARS1, WASF2, WDR1, WNT2B, XPNPEP1, XRCC5, XRCC6, YBX1, YWHAB, YWHAE, YWHAG, YWHAQ, YWHAZ, ZG16, ZNF568, ZNF609, ZNF836, ZYX
Column: 12014_2024_9500_MOESM3_ESM.xlsx-CRN-H-1_ALK-C-3_FAIMS-Gene_Symbol

Genes (604): ABLIM1, ACAA1, ACAA2, ACADM, ACADVL, ACAT1, ACO2, ACSL1, ACSS1, ACTA1, ACTA2, ACTB, ACTC1, ACTG1, ACTN1, ACTN2, ACTR10, ADH1C, ADPRHL1, AEBP1, AGR2, AHNAK, AIFM1, AK1, AK2, AK3, AK4, AKR1B10, AKR1C1, AKR1C3, ALB, ALDH1A1, ALDH2, ALDH3A1, ALDH4A1, ALDOA, ALDOC, AMBP, ANG, ANKRD2, ANXA1, ANXA11, ANXA2, ANXA4, ANXA5, ANXA6, APCS, APOA1, APOA4, APOE, APOO, ARF4, ARG1, ARHGAP21, ARHGDIA, ARL6IP5, ATP1A1, ATP1A3, ATP2A2, ATP4A, ATP5F1A, ATP5F1B, ATP5F1C, ATP5F1D, ATP5F1E, ATP5MC1, ATP5MC2, ATP5MC3, ATP5ME, ATP5MF, ATP5MG, ATP5PB, ATP5PD, ATP5PF, ATP5PO, AZGP1, BLMH, BLVRB, BSG, C1QA, C1QC, C3, C9, CA1, CA2, CA9, CADPS, CALD1, CALM3, CALML5, CAPZA1, CAPZA2, CASQ2, CAT, CAV1, CAVIN1, CBR1, CBR3, CCN1, CD36, CD99, CDH1, CDH13, CDH2, CENPE, CFH, CHCHD3, CHP1, CILP, CKB, CKM, CKMT2, CLTC, CLU, CNDP2, CNN1, COG3, COL12A1, COL14A1, COL18A1, COL1A2, COL4A1, COL4A2, COL4A3, COL5A2, COL6A1, COL6A2, COL6A3, COQ8A, COQ9, COX4I1, COX5A, COX5B, COX6B1, COX6C, COX7C, COXFA4, CPT1B, CRAT, CRP, CRYAB, CRYM, CRYZ, CS, CSRP1, CSRP3, CSTA, CTNNA3, CTNNB1, CTNND1, CTSB, CTSD, CTSW, CXCL12, CYB5R1, CYC1, CYCS, CYP2S1, DCD, DCN, DCXR, DDX39A, DECR1, DEFA3, DENND5B, DES, DGLUCY, DHX9, DIABLO, DLAT, DLD, DLST, DMD, DPT, DPYSL2, DSC1, DSG1, DSP, DTD2, DYNC1H1, ECHS1, ECI1, EEF1A1, EEF1A2, EEF2, EFEMP1, EHD2, EIF4A1, EIF4H, EMILIN1, ENO1, ENO3, EPX, ERAP1, ESF1, ETFA, ETFB, ETFDH, EWSR1, EZR, F9, FABP3, FBLN1, FBN1, FBN2, FGA, FGB, FGG, FH, FHL1, FHL2, FIS1, FLG, FLG2, FLNA, FLNC, FN1, FRMPD1, FTH1, GANAB, GAPDH, GAST, GLRX, GNA12, GNA13, GNAI2, GNB1, GNB2, GNB4, GNG12, GOT1, GOT2, GPD1L, GPI, GREM2, GRHPR, GSN, GSTP1, H1-0, H1-10, H1-4, H1-5, H2AC12, H2AC14, H2AC20, H2AC21, H2AC6, H2AC7, H2AJ, H2AZ1, H2AZ2, H2BC11, H2BC12, H2BC12L, H2BC13, H2BC14, H2BC15, H2BC17, H2BC18, H2BC21, H2BC3, H2BC5, H2BC9, H3-7, HADH, HADHA, HADHB, HBB, HBD, HDAC4, HIBADH, HK1, HMGB1, HMGCS2, HMGN2, HNRNPA1, HNRNPA2B1, HNRNPC, HNRNPD, HNRNPK, HNRNPM, HNRNPU, HP, HPSE2, HPX, HRC, HRNR, HSDL2, HSP90AA1, HSP90AB1, HSP90B1, HSPA5, HSPA6, HSPA8, HSPA9, HSPB1, HSPB6, HSPB7, HSPD1, HSPE1, HSPG2, HTT, IDH2, IDH3B, IMMT, IP6K1, JCHAIN, JUP, KPLCE, KPRP, KRT1, KRT10, KRT13, KRT14, KRT16, KRT17, KRT18, KRT19, KRT2, KRT5, KRT6A, KRT6C, KRT78, KRT8, KRT80, KRT9, LAMA2, LAMA5, LAMB2, LAMC1, LAMP1, LASP1, LBP, LDB3, LDHB, LGALS1, LGALS3, LIPF, LMNA, LMNB1, LMNB2, LPP, LRP8, LTF, LUM, LYPLA1, LYZ, MAOB, MAST3, MB, MDH1, MDH2, MDK, MFAP2, MFAP5, MGST3, MICOS10, MSN, MYBPC3, MYH1, MYH13, MYH3, MYH6, MYH7, MYH9, MYL12A, MYL12B, MYL2, MYL3, MYL4, MYL5, MYL6, MYLK, MYO1C, MYOC, MYOM1, MYOM3, MYOZ2, NDUFA10, NDUFA12, NDUFA13, NDUFA5, NDUFA8, NDUFA9, NDUFB10, NDUFB11, NDUFB4, NDUFB6, NDUFB9, NDUFS2, NDUFS5, NDUFS6, NDUFS7, NDUFS8, NDUFV1, NDUFV2, NEBL, NHERF1, NID1, NID2, NIPSNAP2, NME1, NME2, NNT, NONO, NPC2, NTN1, NUCB1, OGDH, OLFML3, OXCT1, P4HB, PCBP1, PCBP2, PCBP3, PCLO, PCOLCE, PDCD6IP, PDHA1, PDHB, PDHX, PDIA2, PDIA3, PDIA4, PDIA6, PDK4, PDLIM1, PDLIM3, PDLIM5, PEBP1, PFKL, PFN1, PGA3, PGAM2, PGC, PGK1, PGM1, PHB1, PHB2, PIP, PKM, PKP2, PLEC, PLN, POSTN, PPIA, PPIAL4A, PRDX1, PRDX2, PRDX3, PRDX5, PRDX6, PRELP, PSMB6, PTPN1, PURA, PYGB, QSOX1, RAB1A, RAB5C, RAC1, RAC2, RAC3, RAP1A, RAP1B, RB1CC1, RBMX, RBMXL1, RNASE3, RNASE4, RPL10A, RPL10L, RPL13, RPL15, RPL18, RPL19, RPL22, RPL23A, RPL29, RPL31, RPL38, RPL7, RPL8, RPS10, RPS19, RPS27A, RPS3, RPS5, RPS6, RPSA, RRBP1, RTN4, S100A11, S100A6, S100A8, S100P, SBDS, SCARB2, SDHA, SDHB, SERPINA1, SERPINA3, SERPINB12, SERPINE2, SFN, SFPQ, SFRP1, SLC25A11, SLC25A12, SLC25A3, SLC25A4, SLC25A5, SLC25A6, SLMAP, SMYD1, SORBS1, SORBS2, SPINK1, SPON1, SPP2, SPR, SPRR2A, SPRR2B, SPRR2D, SPRR2E, SPRR2F, SPRR2G, SPTAN1, SPTBN1, SRL, SRPX, SRSF4, SRSF5, SRSF6, SRSF7, SSR2, STOM, STX12, SUCLA2, SUCLG1, SUCLG2, SUPT6H, SYNCRIP, SYNPO2, TAGLN, TAGLN2, TBCC, TCAP, TENM3, TF, TFF1, TFF2, TGFBI, TGM2, TIMP3, TINAGL1, TLN1, TMEM109, TMOD1, TNC, TNNC1, TNNI1, TNNI3, TNNI3K, TNNT2, TPI1, TPM1, TPM2, TPM3, TRAP1, TRIM33, TST, TTN, TTR, TUBA1B, TUBA1C, TUBA4A, TUBA4B, TUBB4B, TUFM, UBA1, UBA52, UBB, UBC, UQCRB, UQCRC1, UQCRC2, UQCRFS1, UQCRH, UQCRQ, VCL, VCP, VDAC1, VDAC2, VIM, VPS16, VSIG1, VTN, WDR1, WNT2B, YWHAB, YWHAG, YWHAQ, YWHAZ
Column: 12014_2024_9500_MOESM3_ESM.xlsx-CRN-H-1_ATTR-S-11_NoFAIMS-Ensembl_Gene_ID

Genes (634): ABLIM1, ACAA1, ACAA2, ACADM, ACADVL, ACAT1, ACO2, ACSL1, ACSS1, ACTA1, ACTA2, ACTB, ACTC1, ACTG1, ACTN1, ACTN2, ACTN4, ACTR10, ADH1C, ADPRHL1, AEBP1, AGR2, AHNAK, AIFM1, AK1, AK2, AK3, AK4, AKR1B10, AKR1C1, AKR1C3, ALB, ALDH1A1, ALDH2, ALDH3A1, ALDH4A1, ALDOA, ALDOC, AMBP, ANG, ANKRD2, ANXA1, ANXA11, ANXA2, ANXA4, ANXA5, ANXA6, APCS, APOA1, APOA4, APOE, APOO, ARF4, ARG1, ARHGAP21, ARHGDIA, ARL6IP5, ATP1A1, ATP1A3, ATP2A2, ATP4A, ATP5F1A, ATP5F1B, ATP5F1C, ATP5F1D, ATP5F1E, ATP5IF1, ATP5MC1, ATP5MC2, ATP5MC3, ATP5ME, ATP5MF, ATP5MG, ATP5PB, ATP5PD, ATP5PF, ATP5PO, AZGP1, BLMH, BLVRB, BSG, C1QA, C1QB, C1QC, C3, C4A, C9, CA1, CA2, CA9, CADPS, CALD1, CALM3, CALML5, CAPZA1, CAPZA2, CASQ2, CAT, CAV1, CAVIN1, CBR1, CBR3, CCN1, CD36, CD99, CDH1, CDH13, CDH2, CENPE, CFH, CHCHD3, CHP1, CILP, CKB, CKM, CKMT2, CLTC, CLU, CNDP2, CNN1, COG3, COL12A1, COL14A1, COL18A1, COL1A2, COL4A1, COL4A2, COL4A3, COL5A2, COL6A1, COL6A2, COL6A3, COQ8A, COQ9, COX4I1, COX5A, COX5B, COX6B1, COX6C, COX7C, COXFA4, CPT1B, CRAT, CRP, CRYAB, CRYM, CRYZ, CS, CSRP1, CSRP3, CSTA, CTNNA3, CTNNB1, CTNND1, CTSB, CTSD, CTSW, CXCL12, CYB5R1, CYC1, CYCS, CYP2S1, DCD, DCN, DCXR, DDX39A, DDX39B, DECR1, DEFA3, DENND5B, DES, DGLUCY, DHX9, DIABLO, DLAT, DLD, DLST, DMD, DPT, DPYSL2, DSC1, DSG1, DSP, DTD2, DYNC1H1, ECH1, ECHS1, ECI1, EEF1A1, EEF1A2, EEF1D, EEF2, EFEMP1, EHD2, EIF4A1, EIF4H, EMILIN1, ENO1, ENO3, EPX, ERAP1, ESF1, ETFA, ETFB, ETFDH, EWSR1, EZR, F9, FABP3, FBLN1, FBN1, FBN2, FGA, FGB, FGG, FH, FHL1, FHL2, FIS1, FLG, FLG2, FLNA, FLNC, FN1, FRMPD1, FTH1, GANAB, GAPDH, GAST, GLRX, GNA12, GNA13, GNAI2, GNB1, GNB2, GNB4, GNG12, GOT1, GOT2, GPD1L, GPI, GREM1, GREM2, GRHPR, GSN, GSTP1, H1-0, H1-10, H1-4, H1-5, H2AC12, H2AC14, H2AC20, H2AC21, H2AC6, H2AC7, H2AJ, H2AZ1, H2AZ2, H2BC11, H2BC12, H2BC12L, H2BC13, H2BC14, H2BC15, H2BC17, H2BC18, H2BC21, H2BC3, H2BC5, H2BC9, H3-7, HADH, HADHA, HADHB, HBB, HBD, HDAC4, HIBADH, HK1, HMGB1, HMGCS2, HMGN2, HNRNPA1, HNRNPA2B1, HNRNPC, HNRNPD, HNRNPK, HNRNPM, HNRNPR, HNRNPU, HP, HPSE2, HPX, HRC, HRNR, HSDL2, HSP90AA1, HSP90AB1, HSP90B1, HSPA1B, HSPA5, HSPA6, HSPA8, HSPA9, HSPB1, HSPB6, HSPB7, HSPD1, HSPE1, HSPG2, HTT, HYOU1, IDH2, IDH3B, IMMT, IP6K1, JCHAIN, JUP, KPLCE, KPRP, KRT1, KRT10, KRT13, KRT14, KRT16, KRT17, KRT18, KRT19, KRT2, KRT20, KRT5, KRT6A, KRT6C, KRT78, KRT8, KRT80, KRT9, LAMA2, LAMA5, LAMB2, LAMC1, LAMP1, LASP1, LBP, LDB3, LDHB, LGALS1, LGALS3, LGALS4, LIPF, LMNA, LMNB1, LMNB2, LPP, LRP8, LTF, LUM, LYPLA1, LYZ, MAOB, MAST3, MB, MDH1, MDH2, MDK, MFAP2, MFAP5, MGST3, MICOS10, MSN, MT-CO2, MT-CO3, MT-ND4, MUC5AC, MYBPC3, MYH1, MYH11, MYH13, MYH3, MYH6, MYH7, MYH9, MYL12A, MYL12B, MYL2, MYL3, MYL4, MYL5, MYL6, MYLK, MYO1C, MYOC, MYOM1, MYOM3, MYOZ2, NDUFA10, NDUFA12, NDUFA13, NDUFA5, NDUFA6, NDUFA8, NDUFA9, NDUFB10, NDUFB11, NDUFB4, NDUFB6, NDUFB9, NDUFS1, NDUFS2, NDUFS3, NDUFS5, NDUFS6, NDUFS7, NDUFS8, NDUFV1, NDUFV2, NEBL, NHERF1, NID1, NID2, NIPSNAP2, NME1, NME2, NNT, NONO, NPC2, NTN1, NUCB1, OGDH, OLFML3, ORM1, OXCT1, P4HB, PCBP1, PCBP2, PCBP3, PCLO, PCOLCE, PDCD6IP, PDHA1, PDHB, PDHX, PDIA2, PDIA3, PDIA4, PDIA6, PDK4, PDLIM1, PDLIM3, PDLIM5, PEBP1, PFKL, PFN1, PGA3, PGAM2, PGC, PGK1, PGM1, PHB1, PHB2, PIP, PKM, PKP2, PLEC, PLN, POSTN, PPIA, PPIAL4A, PRDX1, PRDX2, PRDX3, PRDX5, PRDX6, PRELP, PRSS1, PSMB6, PTPN1, PURA, PYGB, QSOX1, RAB1A, RAB5C, RAC1, RAC2, RAC3, RAP1A, RAP1B, RB1CC1, RBMX, RBMXL1, RNASE3, RNASE4, RNH1, RPL10A, RPL10L, RPL13, RPL15, RPL18, RPL19, RPL22, RPL23A, RPL29, RPL31, RPL38, RPL7, RPL8, RPS10, RPS18, RPS19, RPS27A, RPS3, RPS5, RPS6, RPSA, RRBP1, RTN4, S100A11, S100A6, S100A8, S100P, SARS2, SBDS, SCARB2, SDHA, SDHB, SERPINA1, SERPINA3, SERPINB12, SERPINE2, SFN, SFPQ, SFRP1, SLC25A11, SLC25A12, SLC25A3, SLC25A4, SLC25A5, SLC25A6, SLMAP, SMYD1, SOD2, SORBS1, SORBS2, SPINK1, SPON1, SPP2, SPR, SPRR2A, SPRR2B, SPRR2D, SPRR2E, SPRR2F, SPRR2G, SPTAN1, SPTBN1, SRL, SRPX, SRSF4, SRSF5, SRSF6, SRSF7, SSR2, STOM, STX12, SUCLA2, SUCLG1, SUCLG2, SUPT6H, SYNCRIP, SYNPO2, TAGLN, TAGLN2, TBCC, TCAP, TENM3, TF, TFF1, TFF2, TGFBI, TGM2, TIMP3, TINAGL1, TLN1, TMEM109, TMOD1, TNC, TNNC1, TNNI1, TNNI3, TNNI3K, TNNT2, TNXB, TPI1, TPM1, TPM2, TPM3, TRAP1, TRIM33, TST, TTN, TTR, TUBA1B, TUBA1C, TUBA4A, TUBA4B, TUBB, TUBB4B, TUFM, UBA1, UBA52, UBB, UBC, UQCRB, UQCRC1, UQCRC2, UQCRFS1, UQCRH, UQCRQ, VCL, VCP, VDAC1, VDAC2, VIM, VPS16, VSIG1, VTN, WDR1, WNT2B, YWHAB, YWHAE, YWHAG, YWHAQ, YWHAZ
Column: 12014_2024_9500_MOESM3_ESM.xlsx-CRN-H-1_ATTR-S-11_NoFAIMS-Gene_Symbol

Paper: PMC11223398 (part 2 of 4)
